Paper: PMC6342918 (part 1 of 2)
Gene lists read by software from the paper's tables and supplementary files (Rummagene). Names were converted to human gene symbols, whatever the organism studied; row order is not kept.

Column: 41398_2018_358_MOESM3_ESM.xlsx-cons_exprs_signatures-E1_Genes
Caption: A more complete description of all the signatures can be found in Data Table **S1**  Data Table S1
Genes (498): AAK1, AASDHPPT, ACP1, ACTR10, ACTR3, ACTR3B, ADAM22, ADAM23, ADCY1, ADK, ADSS2, AGGF1, AGK, AKAP11, AKT3, ALAS1, AMPH, ANK2, ANKMY2, ANKRD46, AP3M2, AP4S1, APOO, ARFGEF1, ARFGEF2, ARL4C, ARL8B, ARMCX2, ARPC1A, ARPC5L, ARPP19, ASNS, ATG5, ATP2A2, ATP5F1A, ATP5F1C, ATP5MC3, ATP6AP2, ATP6V1A, ATP6V1B2, ATP6V1C1, ATP6V1D, ATP6V1E1, ATP6V1G2, ATP6V1H, ATP9A, ATRNL1, ATXN10, AUH, AZIN1, B4GALT6, BCAS2, BECN1, BEX1, BEX3, BEX4, BLTP3B, BNIP3L, C1D, C1QBP, CA10, CAB39, CACNA2D3, CACNB2, CACYBP, CADPS2, CALB1, CAMTA1, CAND1, CAP2, CAPZA2, CCDC91, CCK, CCNC, CCNH, CCSER2, CCT2, CCT4, CCT6A, CCT8, CD200, CDC40, CDC42, CDH12, CDK7, CDO1, CEP15, CERS6, CFAP20, CHGB, CHL1, CHMP5, CHN1, CIAPIN1, CISD1, CLASP2, CLCN4, CLTC, CMAS, CNKSR2, CNR1, COPS2, COPS3, COPS4, COPS5, COX5A, COXFA4, CRYM, CSE1L, CSRNP2, CUL1, CUL3, CUL5, DAPK1, DCAF6, DCK, DCLK1, DDX1, DGKB, DGUOK, DHRS7B, DIRAS2, DLD, DMXL2, DNAJA1, DNAJA2, DNAJB9, DNAJC6, DNM3, DOCK3, DPY19L1, DSTN, DYNC1I1, DYNC1LI1, DYNLT3, DZIP3, EAPP, EEF1E1, EFR3A, EHBP1, EIF1AX, EIF1B, EIF2S1, EIF5, ELOC, ELOVL4, ELP1, ENC1, ENTPD3, EOLA2, EPB41L3, EPS15, ERC2, FAM13B, FAM216A, FAM3C, FBXO28, FBXO3, FBXO34, FBXO9, FEM1B, FGF13, FHL2, FOCAD, FRRS1L, G3BP2, GABARAPL1, GABRA5, GAD1, GAP43, GCC2, GGCT, GGH, GHITM, GLCE, GLOD4, GLRB, GLS, GOT1, GPRASP1, GPRASP3, GSTA4, GUCY1B1, H2AZ1, HCCS, HINT1, HIVEP2, HLF, HMGCR, HNRNPA0, HNRNPK, HPRT1, HSPA12A, IARS1, IDH3B, IFT57, IMMT, INA, INPP4A, INPP5F, INSIG2, IPO5, ISCA1, ISCU, ITFG1, ITPR1, KCNAB1, KCNK1, KCNV1, KIF2A, KIF3C, KIFAP3, KIFBP, KLC1, KLHDC2, KPNA2, KRAS, LANCL1, LDB2, LDHA, LGALS8, LGMN, LRPPRC, LRRC8B, LYRM4, LZTFL1, MAGEH1, MAP2K1, MAP2K4, MAPK1, MAPK10, MAPK9, MARF1, MAT2B, MCTS1, MDH1, MEAF6, MEF2A, MEF2C, METAP1, MIA3, MKKS, MKRN1, MLLT11, MMADHC, MOAP1, MOB4, MORF4L1, MPC2, MPP1, MRPL15, MRPL3, MRPS30, MRPS35, MSH2, MTX2, MYT1L, NAP1L2, NAP1L3, NBEA, NCALD, NCKAP1, NDEL1, NDFIP1, NDUFA5, NDUFA9, NDUFAB1, NDUFS4, NECAP1, NEFL, NEFM, NELL1, NELL2, NETO2, NGRN, NIF3L1, NMNAT2, NPEPPS, NPTN, NRN1, NRXN1, NSG1, NSG2, OAZ1, OLA1, OPA1, OPCML, OPTN, ORC4, ORC5, OSTM1, OXCT1, PAFAH1B1, PAM, PCMT1, PCNP, PCSK1, PCSK2, PDCD6, PDHX, PDS5B, PEX11B, PFDN4, PFN2, PGAM1, PGK1, PGRMC1, PGRMC2, PIP5K1B, PITPNA, PJA1, PKP4, PLCB4, PLEKHB2, PNMA1, PNMA2, PNMA8A, POLE3, POLR2B, POLR2K, POP4, PPID, PPP1R2, PPP1R7, PPP2CA, PPP2R5C, PPP3CA, PPP3CB, PREPL, PRKACB, PRKAR2B, PRKCB, PRKRA, PRPF18, PRPS1, PRPS2, PSD3, PSMA1, PSMA3, PSMC2, PSMC6, PSMD10, PSMD12, PSMD6, PSMD7, PSMG1, PTP4A1, PTPRN2, PTPRO, PTPRR, PTS, R3HDM1, RAB11A, RAB11FIP2, RAB14, RAB1A, RAB22A, RAB2A, RAD23B, RAD51C, RAN, RANBP9, RAP1GDS1, RAPGEF2, RARS1, RASA1, RBP4, RCAN2, RCN2, REEP1, REEP5, RFK, RGS4, RGS7, RIT2, RNF11, RNF111, RNF6, RPRD1A, RRAGA, RSL24D1, RTCA, RTF1, RTN1, RTN4, RUFY3, RWDD2A, SACS, SARAF, SCG2, SCG5, SEC23A, SEH1L, SERINC1, SERINC3, SERPINF1, SERPINI1, SH3GL2, SKP1, SLBP, SLC1A1, SLC25A12, SLC25A3, SLC25A32, SLC25A4, SLC25A46, SLC30A9, SLC4A1AP, SLC6A15, SLC9A6, SMAP1, SMARCA2, SMYD2, SMYD3, SNAP25, SNAP91, SNCA, SNX10, SOCS5, SOD1, SORL1, SRP72, SRPK2, SSX2IP, ST6GALNAC5, STAM, STAU2, STMN1, STMN2, STRAP, STS, SUB1, SUCLA2, SUMO1, SUMO3, SUPT7L, SYBU, SYNJ1, SYT1, TAF7, TBC1D9, TCEAL1, TCERG1, TIGAR, TIMM17A, TM2D3, TM6SF1, TM9SF2, TMED2, TMEM126B, TMEM14A, TMEM35A, TMEM70, TMOD1, TMX4, TOMM20, TPD52, TRHDE, TRIM36, TRIM37, TSPYL5, TUSC3, TXNDC9, UBA5, UBE2B, UBE2D2, UBE2E3, UBE2K, UBE2N, UBE2V2, UBE3A, UBXN2B, UCHL1, UCHL5, UGP2, UQCRC2, UQCRFS1, USO1, USP14, USP25, UTP18, VDAC1, VDAC2, VDAC3, VPS41, VSNL1, WDR47, WDR7, WSB2, XK, YME1L1, YPEL5, YWHAH, YWHAZ, ZC3H15, ZFPM2, ZNF365, ZNHIT3

Column: 41398_2018_358_MOESM3_ESM.xlsx-cons_exprs_signatures-E2_Genes
Caption: A more complete description of all the signatures can be found in Data Table **S1**  Data Table S1
Genes (104): ACAA2, ACSBG1, ADD3, ADGRA3, AGT, AHCYL1, AKR1C3, ALDH2, ALDH6A1, APOE, AQP4, ASPH, ATP1A2, ATP6V0E1, AXL, BBOX1, BDH2, BMP7, CAPN2, CDC42EP4, CHRDL1, CLDN10, CPNE3, DDAH1, DECR1, EDNRB, EFEMP1, ELOVL2, EMX2, ETNPPL, EZR, F3, FAM107A, FAT1, FERMT2, FGF2, FGFR2, FGFR3, FYN, GJA1, GLUL, GNG12, GPC5, GPR137B, GRAMD2B, HADHB, HEPH, HSD17B6, HSDL2, ID4, KANK1, KAT2B, LEPROT, LRIG1, LRP4, MAOA, MLC1, MYO10, NEBL, NOTCH2, NR2E1, NT5E, NTRK2, NTSR2, PALLD, PAX6, PBXIP1, PDLIM5, PIK3C2A, PITPNC1, PLPP3, PLSCR4, PON2, PPP1R3C, PRDX6, PTPRZ1, RAB31, RGS20, RHOBTB3, RIN2, S1PR1, SDC2, SDC4, SELENBP1, SLC1A3, SLC4A4, SLC7A11, SLCO1C1, SOX9, SPON1, STOM, SUCLG2, TIMP3, TMEM47, TMT1A, TNS3, TP53BP2, TPD52L1, TPP1, TRIL, TRPS1, TUBB2B, WIF1, ZBTB20

Column: 41398_2018_358_MOESM3_ESM.xlsx-cons_exprs_signatures-E3_Genes
Caption: A more complete description of all the signatures can be found in Data Table **S1**  Data Table S1
Genes (343): A4GALT, ACAA2, ACADS, ACAP1, ACHE, ADAMTS7, ADAMTSL2, ADARB1, ADCY1, ADGRD2, ADRA2B, ADRA2C, AEN, AGER, AGFG2, AGPAT2, AGRN, AKAP8L, ALDH3A1, ALDH3B1, ALPI, AMN, APOA4, APOL2, ARAP1, ARHGAP33, ARHGEF15, ARMC6, ARVCF, ATF5, ATP2A3, ATXN2L, AVPR2, B4GALT4, BAIAP2, BARX1, BAZ1B, BAZ2A, BCL2, BMP7, BORCS6, BRF1, BTN3A1, BUD31, C6orf47, CACNA1I, CADM4, CARD10, CARD14, CATSPERH, CCDC134, CCDC22, CCDC71, CCDC85B, CCNJL, CD1E, CDC42EP4, CDH15, CDK13, CDKN2B, CDKN2C, CEBPE, CELA2B, CEMP1, CFB, CHRNE, CHST8, CIZ1, CLCN7, CLDN6, CLTA, CNGB1, CNPY4, COL11A2, COL1A1, COL6A1, CORO1B, CRABP2, CRX, CSF2RA, CSNK1G1, CTSZ, CXCR3, CXCR5, CXCR6, CYP11B2, CYP2W1, DHRS12, DKKL1, DLG4, DNAJC4, DNASE1L2, DOK1, DPEP1, DPYSL4, DUSP9, DUX1, DVL2, E2F4, ECE1, ELAVL3, EMILIN1, ENTPD2, EPHB4, EPN1, EPO, EPS8L1, ESR2, ESRRA, ETV7, EVX1, F10, F11, FAM110D, FAM3A, FBRS, FGF18, FKBP6, FLNA, FOLR3, FOXA2, FOXO4, FOXP3, FUT2, FUT7, FXYD2, FZR1, GDF2, GNAS, GNAT1, GPR161, GRIN1, GRK1, GRWD1, HAND2, HAUS5, HDAC7, HIC1, HMX1, HNF4A, HOXD9, HSD17B14, HSF4, HSPG2, IGFALS, IGFBP5, IGH, INSRR, IQCC, ITGB7, IZUMO4, KCNC2, KDM4B, KLF9, KMT2B, KPLCE, L3MBTL1, LDB1, LEF1, LFNG, LGALS2, LHX5, LMNA, LOXL2, LTB, LTB4R, LTB4R2, LTK, MAP2K7, MAP4K1, MAPRE3, MAST2, MDFI, MEF2D, MEX3D, MLXIPL, MMP14, MORN1, MRC2, MUC1, MUC13, MUC3B, MUC6, MYCN, MYH14, MYL10, MYL6, MYO7A, MYOG, MZB1, NADK, NADSYN1, NCAPH2, NCOR2, NENF, NFATC3, NFKB2, NGF, NPEPL1, NPR1, NRG1, NT5C, NTN3, NTRK1, NUP50, OGFR, OSGIN1, PAWR, PBX2, PCDH1, PCDHA10, PCSK6, PDCD1, PDE4A, PDIA2, PDLIM4, PDLIM7, PGF, PIGQ, PIK3CD, PLAU, PLCH2, PLEKHA4, PNMA3, PNPLA2, POMC, POU2F2, PPIL2, PQBP1, PRDM8, PRLH, PRPF31, PRRC2A, PRX, PSG9, PSMD4, PTAFR, PTCRA, PTMS, PTP4A3, PTPRCAP, RABEP2, RANBP3, RARA, RARB, RASGRP2, RBM17, RBP3, RECQL4, RGS12, RGS6, RHOD, RIN1, RNF167, ROM1, RPS6KB2, RTEL1, S1PR4, SCNN1A, SDK2, SELPLG, SEMA3F, SERINC2, SFTPC, SH2B1, SH3BP1, SHARPIN, SIGLEC8, SIX5, SLC12A9, SLC18A3, SLC22A6, SLC25A10, SLC26A1, SLC38A3, SLC39A8, SLC6A2, SLC7A1, SMAD6, SMG5, SNAPC2, SNTB2, SOCS1, SOCS3, SOX15, SOX4, SPDEF, SPN, ST3GAL4, STK11, SYT12, TAL1, TAOK2, TBX2, TBX4, TCAP, TCF15, TCF3, TEX261, TFR2, TGFB1, THAP3, TLE6, TLX2, TMEM223, TMEM63A, TNFRSF12A, TNFRSF13B, TNNI2, TNPO2, TNXB, TONSL, TP53I11, TP53TG5, TPSAB1, TRAF2, TRIM17, TRMT61A, TRPM4, TRPV6, TSKS, TTC38, TTC39A, TUT1, UBE3A, UNC93B1, VCX2, VRTN, VSX1, WDR62, YBX1, YBX3, ZBTB32, ZCCHC14, ZFPL1, ZMIZ2, ZNF205, ZNF335, ZNF444, ZNF646, ZNF771, ZNF787, ZSWIM8

Column: 41398_2018_358_MOESM3_ESM.xlsx-cons_methyl_signatures-M1_Genes
Caption: A more complete description of all the signatures can be found in Data Table **S1**  Data Table S1
Genes (439): ABCB7, ABCD1, ACOT9, ACSL4, ADGRG2, AFF2, AIFM1, ALG13, AMER1, AMMECR1, AMOT, AP1S2, AP2B1, APEX2, APLN, APOOL, AR, ARAF, ARHGAP36, ARHGAP4, ARHGAP6, ARHGEF6, ARHGEF9, ARID1B, ARMCX1, ARMCX2, ARMCX3, ARMCX4, ARMCX5, ARMCX6, ARSD, ARSF, ARSL, ARX, ATP6AP1, ATP6AP2, ATP7A, ATRX, AVPR2, BCAP31, BCOR, BCORL1, BEX1, BEX2, BEX3, BEX4, BEX5, BGN, BRWD3, C1GALT1C1, CACNA1F, CASK, CCDC160, CCDC22, CCNQ, CCNYL1, CD99L2, CDK16, CDKL5, CDX4, CENPI, CFAP47, CHM, CHRDL1, CHST7, CITED1, CLCN4, CLCN5, CNKSR2, CNTNAP2, COL4A6, COX7B, CSMD1, CSTF2, CTPS2, CUL4B, CXorf38, DACH2, DAZL, DCAF12L1, DCAF12L2, DCX, DDX3X, DDX3Y, DGKK, DIAPH2, DKC1, DLG3, DMD, DOCK11, DRP2, DUSP9, DYNLT3, EBP, EDA, EFNB1, EGFL6, EIF1AY, ELF4, ELK1, EMD, ENOX2, EOLA1, ESX1, FAAH2, FAM120C, FAM199X, FAM3A, FAM50A, FGD1, FGF13, FHL1, FKBP1B, FLNA, FLNB, FOXO4, FRMPD4, FTSJ1, FUNDC2, GAB3, GABRA3, GABRE, GABRQ, GDI1, GDPD2, GEMIN8, GK, GLOD5, GLUD2, GNL3L, GPC3, GPC4, GPKOW, GPR101, GPR173, GPR50, GPRASP1, GPRASP2, GPRASP3, GPX1, GRIA3, GRIPAP1, GSPT2, HAUS7, HCCS, HCFC1, HDAC6, HDAC8, HDX, HEPH, HMGB3, HMGN5, HPRT1, HS6ST2, HSD17B10, HTATSF1, HTR2C, HUWE1, IDS, IGBP1, IGSF1, IL13RA1, IL1RAPL1, IL1RAPL2, INTS6L, IQSEC2, IRAK1, IRS4, ITM2A, JADE3, KCND1, KCNE5, KDM5C, KDM5D, KDM6A, KIF4B, KLF8, KLHL13, KLHL15, KLHL34, KLHL4, KRABD4, KRT77, L1CAM, LAGE3, LAMP2, LANCL3, LAS1L, LDOC1, LONRF3, LPAR4, LRCH2, MAGED1, MAGED2, MAGEE1, MAGEE2, MAGEH1, MAGIX, MAGT1, MAOA, MAOB, MAP3K15, MAP7D2, MAP7D3, MBNL3, MBTPS2, MCF2, MCTS1, MECP2, MED12, MID1, MID1IP1, MID2, MMGT1, MORC4, MORF4L2, MOSPD1, MPP1, MSL3, MSN, MTM1, MTMR1, MTMR8, NAA10, NALF2, NAP1L2, NDP, NDUFA1, NEXMIF, NHS, NHSL2, NKAP, NKRF, NLGN3, NLGN4Y, NR0B1, NRK, NUDT10, NUDT11, NXT2, OCRL, OPHN1, OTUD5, PABIR3, PABPC1L2A, PABPC1L2B, PABPC5, PAK3, PBDC1, PCDH19, PCSK1N, PCYT1B, PDHA1, PDK3, PDZD4, PGK1, PGRMC1, PHF6, PHF8, PHKA1, PHKA2, PIGA, PIM2, PIN4, PIR, PJA1, PLP2, PLXNA3, PLXNB3, PNCK, PNMA3, POLA1, PORCN, POU3F2, POU3F4, PPP1R3F, PRAF2, PRDX4, PRICKLE3, PRKX, PRPS1, PRPS2, PRRG1, PTCHD1, RAB33A, RAB39B, RAB9B, RADX, RAI2, RAP2C, RBBP7, RBM3, RBM41, RBMX, RBMX2, RENBP, REPS2, RFTN1, RGN, RLIM, RNF128, RP2, RPGR, RPL10, RPL36A, RPL39, RPS4X, RPS4Y1, RPS6KA3, RPS6KA6, RRAGB, RTL8A, RTL8B, RTL8C, SAT1, SCML1, SCML2, SEPTIN6, SH3KBP1, SHROOM2, SHROOM4, SLC10A3, SLC16A2, SLC25A14, SLC25A43, SLC25A53, SLC35A2, SLC38A5, SLC6A8, SLC7A3, SLC9A6, SLC9A7, SLITRK2, SLITRK4, SMARCA1, SMIM10, SMS, SNX12, SOWAHD, SOX3, SPIN2B, SPIN3, SPIN4, SRPK3, SRPX, SRY, STAG2, STARD8, STEEP1, STK26, STS, SUV39H1, SYAP1, SYN1, SYP, SYTL4, TAB3, TAF7L, TAF9B, TBC1D25, TBC1D8B, TBL1X, TBL1Y, TBX22, TCEAL1, TCEAL2, TCEAL3, TCEAL4, TCEAL5, TCEAL6, TCEAL7, TCEAL8, TCEAL9, TCEANC, TFDP1, TFE3, THOC2, TIMM8A, TLE1, TMEM164, TMEM185A, TMEM187, TMEM255A, TMEM35A, TMEM47, TMLHE, TMSB15A, TMSB4Y, TRMT2B, TRO, TSC22D3, TSPAN6, TSPAN7, TSPYL2, TSR2, TXLNG, UBA1, UBE2A, UBL4A, UBQLN2, UPF3B, UPRT, USP11, USP51, USP9X, UTP14A, UTY, VBP1, VCF2, VCX2, VMA21, WDR13, WDR44, WDR45, WNK3, WWC3, XIAP, XK, XKRX, YIPF6, ZBTB33, ZC4H2, ZCCHC12, ZDHHC15, ZDHHC9, ZFX, ZFY, ZIC3, ZMAT1, ZNF185, ZNF275, ZNF280C, ZNF41, ZNF630, ZNF711, ZNF75D, ZNF81, ZXDA, ZXDB

Column: 41398_2018_358_MOESM3_ESM.xlsx-cons_methyl_signatures-M2_Genes
Caption: A more complete description of all the signatures can be found in Data Table **S1**  Data Table S1
Genes (443): ACE2, ACTRT1, ADGRG2, ADGRG4, AFF2, AIFM1, AKAP14, AKAP4, ALAS2, AMELY, AMER1, AMMECR1, AMOT, ANOS1, AP1S2, APEX2, APLN, AR, ARAF, ARHGAP36, ARHGAP4, ARHGAP6, ARHGEF6, ARHGEF9, ARL13A, ARMCX1, ARMCX2, ARMCX4, ARMCX5, ARR3, ASB12, ATP11C, ATP1B4, ATP2B3, ATP6AP1, ATP6AP2, ATRX, ATXN3L, AVPR2, AWAT1, AWAT2, BCAP31, BCLAF3, BCOR, BCORL1, BEND2, BEX1, BEX3, BEX5, BGN, BMP15, BMX, BRS3, BTK, CACNA1F, CAPN6, CBLL2, CCDC120, CCDC160, CCNB3, CCNQ, CD40LG, CD99L2, CDKL5, CDX4, CENPI, CFP, CHM, CHRDL1, CITED1, CLCN5, CLDN2, CLTRN, CNGA2, CNKSR2, COL4A6, CRIPTO3, CT45A1, CT45A6, CT47B1, CT55, CT83, CUL4B, CXorf65, CYBB, DACH2, DCAF12L1, DCAF12L2, DCAF8L1, DCAF8L2, DDX3Y, DDX53, DGAT2L6, DGKK, DIAPH2, DIPK2B, DKC1, DLG3, DMD, DNASE1L1, DOCK11, DUSP21, EBP, EDA, EDA2R, EFHC2, EFNB1, EGFL6, EIF1AY, ELF4, ELK1, EOLA1, ERAS, ETF1, EZHIP, F8, F9, FAAH2, FAM120C, FAM199X, FAM3A, FAM47A, FAM47B, FAM47C, FAM50A, FAM9A, FAM9B, FAM9C, FATE1, FGD1, FGF13, FGF16, FHL1, FLNA, FMR1NB, FOXN3, FOXO4, FOXP3, FRMPD4, FTHL17, FTSJ1, GAB3, GABRA3, GABRE, GABRQ, GAGE10, GAGE12J, GATA1, GDPD2, GK, GLOD5, GLUD2, GPC3, GPC4, GPM6B, GPR119, GPR143, GPR173, GPR50, GPRASP1, GPRASP2, GPRASP3, GRIA3, GRIPAP1, GRPR, GUCY2F, GYG2, H2AP, HAUS7, HDAC6, HDAC8, HEPH, HMGA1, HS6ST2, HSD17B10, HTATSF1, HTR2C, IDS, IGBP1, IKBKG, IL13RA1, IL13RA2, IL1RAPL2, IL2RG, INTS6L, IQSEC2, IRAK1, IRS4, ITIH6, JADE3, KCNE5, KDM5D, KIAA1210, KLF8, KLHL13, L1CAM, LAMP2, LAS1L, LHFPL1, LPAR4, LRCH2, LUZP4, MAGEA1, MAGEA10, MAGEA12, MAGEA2, MAGEA4, MAGEA8, MAGEB1, MAGEB10, MAGEB16, MAGEB18, MAGEB2, MAGEB3, MAGEB4, MAGEB6, MAGEC1, MAGEC2, MAGEC3, MAGED2, MAGEE1, MAGEE2, MAGEH1, MAGIX, MAGT1, MAMLD1, MAOB, MAP3K15, MAP7D3, MBNL3, MCF2, MED12, METTL1, MID1, MMGT1, MORC4, MOSPD2, MSN, MTM1, MTMR1, MTMR8, MXRA5, NAB1, NALF2, NDUFB11, NEXMIF, NHS, NHSL2, NLGN3, NLGN4X, NLGN4Y, NSDHL, NUDT10, NXF3, NYX, OPHN1, OPN1LW, OR13H1, OTC, OTUD5, OTUD6A, P2RY10, P2RY4, PABIR3, PAGE2, PAGE2B, PAGE3, PAGE4, PAGE5, PAK3, PASD1, PBDC1, PCDH11X, PCDH11Y, PCSK1N, PCYT1B, PDZD4, PFKFB1, PHF8, PHKA1, PIGA, PIM2, PIR, PJA1, PLAC1, PLP2, PLS3, PLXNA3, PLXNB3, PNCK, PNMA3, PNMA5, POF1B, POLA1, PORCN, PPEF1, PPP1R2C, PPP1R3F, PPP4R3C, PRICKLE3, PRKX, PRRG1, PRRG3, PSMA6, PWWP3B, RAB40A, RAB40AL, RAB41, RAB9B, RAD21, RAI2, RARB, RBM10, RBM3, RBMX2, RENBP, RGN, RHOXF1, RNASEH2C, RNF128, RPS4X, RPS4Y1, RPS4Y2, RTL3, RTL4, RTL8B, RTL9, SAGE1, SASH3, SATL1, SCIN, SCML1, SEPTIN6, SERPINA7, SH2D1A, SH3KBP1, SHROOM2, SHROOM4, SLC10A3, SLC16A2, SLC25A53, SLC35A2, SLC38A5, SLC6A14, SLC7A3, SLC9A7, SMARCA1, SMIM9, SMPX, SMS, SOWAHD, SPANXC, SPANXN1, SPANXN2, SPANXN4, SPANXN5, SPIN3, SRPX, SRPX2, SSX3, SSX5, SSX7, STARD8, SUPT20HL1, SUPT20HL2, SYN1, SYP, SYTL5, TAB3, TAF7L, TASL, TBC1D25, TBC1D8B, TBL1X, TBL1Y, TBX22, TCEAL3, TCEAL5, TCEAL6, TCEANC, TEX11, TEX13B, TFDP1, TFDP3, TFE3, THAP12, TIMM17B, TKTL1, TLR7, TMEM185A, TMEM187, TMLHE, TMSB4Y, TNMD, TREX2, TRMT2B, TRPV1, TSC22D3, TSPY2, TSPY4, UBL4A, USP26, USP9Y, UTP14A, UTY, UXT, VCF2, VGLL1, VSIG1, VSIG4, WAS, WDR13, WDR45, WNK3, WWC3, XAGE3, XAGE5, XG, XIAP, XKRX, XPNPEP2, YIPF6, ZBTB20, ZC3H12B, ZC4H2, ZCCHC12, ZCCHC13, ZDHHC15, ZFP92, ZFY, ZIC3, ZMAT1, ZNF157, ZNF182, ZNF185, ZNF275, ZNF280C, ZNF449, ZNF607, ZNF711, ZNF75D, ZNF81, ZXDA

Column: 41398_2018_358_MOESM3_ESM.xlsx-cons_methyl_signatures-M3_Genes
Caption: A more complete description of all the signatures can be found in Data Table **S1**  Data Table S1
Genes (485): ADAMTS4, ADARB2, ADCK2, ADCY10, ADGRG1, ADPRS, ADSS2, AGAP1, AGPAT1, AHR, AHSG, AKAP12, AKAP19, ALK, AMZ1, ANKH, ANO7, ANTXRL, AOX1, APBB2, ARHGAP23, ARHGEF10, ARL15, ARL8B, ASB15, ATG10, ATM, ATP11A, ATP9B, ATPAF2, AUH, AVPI1, B3GAT3, B4GALNT1, BAHCC1, BANP, BCAR1, BFAR, BHLHE40, BLK, BOC, BPIFB1, BRD9, C10orf120, C11orf91, C12orf76, C1QTNF2, C1orf174, C21orf58, CABIN1, CAMTA1, CAPN3, CARNS1, CBFA2T2, CC2D2A, CCAR1, CCDC88A, CCDC93, CCNY, CCT7, CDC42BPB, CDC42EP1, CHADL, CHD7, CHN2, CHST6, CILK1, CLDN14, CLDND1, CMTM5, CNDP1, CNDP2, CNP, COA5, COBL, COL16A1, COL23A1, CORO1C, COX10, CPNE2, CRISPLD2, CRTAP, CRYBA1, CSNK1G1, CTBP2, CTDP1, CTNNA3, CTRB1, CUEDC1, CUX1, CYRIB, DAAM2, DAGLB, DDO, DDR1, DEFA6, DENND3, DEPTOR, DHCR24, DIP2C, DLC1, DLG2, DLST, DNAJB2, DNAJC17, DNER, DOCK10, DOCK5, DPYSL2, DSCAML1, DUSP10, E2F3, EEIG1, EFS, EGFLAM, EHD3, ELAPOR2, ELK4, ENO1, EPB41L2, EPN2, EPPIN, ERC2, ERMN, ESR1, ESRRB, ETV6, EVI5L, FABP6, FAH, FAM110B, FAM120B, FAM178B, FAM193B, FAM50B, FAM53B, FARP2, FAT3, FBH1, FBLIM1, FBXW4, FHIT, FLII, FMNL2, FNBP1, FNDC3B, FOXK1, FOXN3, FRMD4B, FXYD3, GAB2, GALNT6, GAS7, GLDN, GLI2, GLIS2, GLTP, GMDS, GOLGA4, GPR37, GRAMD1B, GRM4, GSN, GTF2IRD1, GTF3C2, HACD2, HACD3, HDAC11, HDAC4, HEPACAM, HIPK2, HMGN3, HOMER2, HPCAL1, HSBP1, HTRA1, IARS1, IARS2, IGF1R, IL16, IL1RAP, INF2, INPP5A, INSIG2, INSYN1, IQGAP1, IRAG1, ISG20, ITPK1, JAM3, KAT7, KAZN, KCNAB1, KCNH8, KCNJ10, KCNJ2, KCNQ1, KDM2B, KIF21B, KIF26B, KLF15, KLHDC4, KLHL32, KRT37, LAYN, LDB3, LDLRAD3, LDLRAD4, LEFTY1, LHPP, LHX6, LIPE, LMTK1, LOC728743, LOXL3, LPXN, LRIG1, LRRC43, LRRC8B, LRRC8D, LSMEM1, LSMEM2, LTBP1, LYPD2, MACROH2A1, MAD1L1, MAG, MAN2B1, MAP4, MAP4K4, MAP6D1, MAP7, MATN2, MBP, MELTF, METTL2A, MGAT5, MGRN1, MICAL3, MINAR1, MINK1, MITF, MKS1, MOBP, MOG, MPRIP, MRPL58, MRPS27, MTF1, MTHFD1L, MTOR, MVB12B, MYCL, MYL3, MYLK, MYOM3, MYOT, NAALADL2, NCK1, NCOA4, NDRG1, NDRG2, NDST1, NEURL1B, NFE2, NFKB1, NHEJ1, NINJ2, NKD2, NMRAL1, NOL4L, NOTCH4, NPS, NPTN, NTN3, NUFIP1, NUP210, NWD1, OCM2, OPALIN, OPTC, OTUD7B, PACC1, PACRG, PACS2, PALLD, PARK7, PCBP3, PCBP4, PDE1C, PDE9A, PDIA5, PEAK1, PFKFB3, PFKP, PGBDF, PHLDA3, PHYHIPL, PI4KB, PIK3C2G, PKMYT1, PLCH1, PLD1, PLEKHH1, PLEKHM3, PLEKHS1, PLPP3, PLXNB1, POLE, POLR2F, POLR3E, PPFIBP2, PPM1H, PPP1CC, PPP2R2A, PRKAR1B, PRKCH, PRKCZ, PROX1, PRR5L, PSD3, PSME3IP1, PSTPIP1, PTPRN2, PTPRS, PXK, RAB11FIP3, RACGAP1, RALB, RASAL1, RASGRF1, RBP1, RCC1, RCN1, RD3, RERE, RHOBTB1, RHOG, RLBP1, RNASE1, RNF19A, RNF208, RNF213, RNF220, ROR2, RORA, RPTOR, S100B, SAG, SBF2, SCD, SCD5, SELENBP1, SEMA4D, SEMA5B, SEMA6A, SEPTIN4, SERPINA1, SGCD, SGIP1, SGK2, SGK3, SGTA, SH2B2, SH3D19, SH3PXD2A, SHC3, SIAH1, SIK3, SLC16A8, SLC22A23, SLC25A29, SLC26A9, SLC35F3, SLC37A4, SLC41A3, SLC7A14, SLCO3A1, SNX11, SOX10, SPART, SPATS2L, SPECC1, SPG7, SPPL3, SPSB1, SPTBN1, SRPK2, SRSF4, SSBP3, ST18, ST3GAL3, ST3GAL6, STARD10, STOX2, STX4, SUSD4, SVEP1, SYNJ2, SYNPO2L, SYT16, SZRD1, TAF4, TANC1, TARBP2, TBC1D14, TBC1D16, TBC1D9, TBCEL, TBCK, TBKBP1, TBL2, TENM4, TET3, TEX35, TF, TIMP2, TJAP1, TMC7, TMCC2, TMCC3, TMEM132B, TMEM132E, TMEM139, TMEM161B, TMEM218, TMEM278, TMEM63A, TMEM95, TMPRSS5, TNFRSF19, TNXB, TP53BP2, TPMT, TPST1, TRAF4, TRAPPC12, TRERF1, TRIM2, TRIM26, TRIM37, TRIM39, TRIM4, TRIM75, TRPM1, TSC2, TSC22D4, TSPAN12, TSPAN18, TTC7A, TTL, TULP4, TUT1, UBE2E1, UBE2G1, UBE2Z, UBE4B, UBTD1, UGT8, VPS13B, VTI1A, VWA8, WASHC5, WDFY2, WDR20, WDR27, WDR46, WDR89, WIZ, WSCD1, YPEL2, ZBTB40, ZBTB44, ZCCHC24, ZDHHC2, ZFP57, ZNF276, ZNF418, ZNF423, ZNF488, ZNF536, ZNF764, ZNF778, ZSCAN22, ZZEF1

Column: 41398_2018_358_MOESM3_ESM.xlsx-cons_methyl_signatures-M4_Genes
Caption: A more complete description of all the signatures can be found in Data Table **S1**  Data Table S1
Genes (492): ABCB6, ABCF2, ABL1, ACAT2, ACLY, ACOX3, ACTR5, ADCK2, ADO, ADPRH, AGO1, AHDC1, AHNAK, AKAP12, ALDOA, ALKBH5, ANGEL2, ANKRD13A, ANP32E, AP2A1, AP2S1, AP3D1, AP5S1, ARF3, ARHGAP26, ARHGEF17, ARMC5, ASAH1, ATE1, ATG10, ATG14, ATOSA, ATP1A3, ATP1B1, ATP5F1A, ATP6V0B, B3GAT3, BAG6, BBX, BCDIN3D, BICC1, BLCAP, BLOC1S2, BLOC1S5, BPNT2, BRD10, BRD2, BSDC1, C10orf88, C19orf25, C1orf115, C1orf198, CAND1, CAP1, CARS2, CBX8, CCDC138, CCDC186, CCDC6, CCDC74B, CCN1, CD44, CDK6, CEP70, CHCHD5, CHD4, CHD7, CHD9, CHFR, CHRNB2, CIMAP3, CIT, CKAP2L, CLCN2, CLDN12, CMTR2, CNBP, CNEP1R1, COMMD2, COP1, COPS9, COQ8A, CORO2B, CPSF1, CS, CSNK1G2, CSTPP1, CTU1, CXXC5, CYBC1, CYP46A1, DAAM1, DACT1, DCP2, DCPS, DCTD, DCTN2, DDIT3, DEDD2, DHCR7, DHX16, DHX30, DIDO1, DMKN, DMRT3, DNAAF2, DNAJA4, DNAJB5, DNAJB6, DNAJC10, DNAJC6, DNAL1, DNMT3A, DPY19L4, DPYSL2, DSN1, DTYMK, DUSP4, DYNC1LI1, E2F3, ECE1, EDF1, EFNA3, EGR1, EI24, EIF1B, EIF2B5, EIF4A1, ELOVL6, ENSA, EPN1, ERAP1, ESR2, ETF1, ETV4, FAH, FAM53B, FAN1, FARSA, FBXO30, FBXO31, FBXW7, FDX1, FDXR, FEM1B, FEV, FGF19, FLYWCH2, FOS, FOSL2, FOXD1, FOXF1, FOXP1, FYN, GALNT3, GAS1, GASK1A, GATAD2A, GGN, GGTA1, GIN1, GLI1, GOLGA1, GOLIM4, GPAA1, GPBP1L1, GPHN, GPHRA, GPRC5C, GSK3B, HACL2, HDAC7, HDGF, HEATR6, HES1, HIP1, HIPK3, HK2, HMX2, HNRNPD, HRK, HSPA4L, HSPH1, ID1, IER5, IKZF1, IL15RA, ING4, INSM2, IPO4, IRF2BPL, IST1, ITPKB, JMY, JPH3, JUN, KANSL1L, KAT6A, KCNJ5, KCTD13, KCTD18, KDM6B, KIAA0232, KIAA1191, KIF3C, KLF5, KMT5A, KNSTRN, KPNB1, KRCC1, LARP4, LCMT1, LDB1, LDLRAD3, LEMD3, LETM2, LMAN1, LMNB1, LNPEP, LRATD1, LRCH3, LRP1, LRRC2, LRRC32, LRRC58, LRRN1, LSM4, LSM6, LTO1, LYPLA2, MADD, MAF, MAGI1, MAGOH, MAMSTR, MAP3K1, MAPKAP1, MCM9, MCRS1, MDC1, MDGA1, MEAF6, MED25, METTL21A, METTL2A, METTL2B, MKRN2, MLF2, MNT, MPHOSPH6, MRPL17, MRPL58, MRS2, MTCL3, MTDH, MTFR2, MTR, MUS81, MXI1, MYO18A, NAA16, NAPA, NAT16, NBAS, NDUFAF3, NECAB3, NEO1, NFE2L1, NFE2L2, NFIC, NOL12, NUCLEOLIN, NWD2, ORC4, OXR1, P4HB, P4HTM, PANK2, PARD6B, PARN, PARP8, PBX3, PCBP2, PCGF1, PCIF1, PDE4DIP, PDGFB, PDS5B, PEF1, PELI1, PELP1, PER2, PGM2, PHTF1, PIAS1, PKM, PKNOX2, PLA2G15, PLEKHH1, PLPPR1, PLXNA2, PNPLA6, POLR2G, POM121, PPP1R12A, PPP1R1A, PPP3CA, PPP5C, PPP6C, PPRC1, PPT2, PRELID2, PRMT5, PRPF8, PRR14L, PRRC2A, PSMA3, PSMA4, PSMD9, PTBP1, PTPN11, PTPN12, PUM1, PURA, PURB, PWP2, PYCR2, QSER1, RAB1B, RAB40C, RAD51, RBBP6, RBFA, RBM15, RBM6, REEP3, REV1, RFC2, RGL1, RGS17, RIMOC1, RING1, RIOK3, RIPOR2, RNF11, RNF150, RNF216, RNF6, RP9, RPIA, RPL5, RPL8, RPP25L, RPP40, RPS6KA2, RRAGC, RSL1D1, RSPO3, RTN4, RTN4RL1, RUMY4, SAMD5, SAMM50, SAR1A, SC5D, SCAND1, SCLY, SCP2, SDC2, SEC11A, SEC11C, SEC24D, SEC61A1, SECISBP2L, SEMA6C, SENP2, SEPHS1, SEPTIN3, SEPTIN4, SETBP1, SETD7, SFSWAP, SFXN3, SFXN5, SGK3, SH3BGRL3, SH3BP5, SIGMAR1, SIK3, SIRPA, SLAIN2, SLC25A16, SLC25A4, SLC33A1, SLC38A10, SLC39A3, SLC41A1, SLC61A1, SLCO3A1, SMAD3, SMAD6, SMARCA2, SMARCC2, SMYD2, SNAP23, SNRNP70, SNRPF, SNTA1, SPATA2L, SPOCK3, SPRED2, SRCAP, SRP68, SS18, SSBP2, SSTR1, STAMBPL1, STAU2, STIP1, STX3, TAF3, TALDO1, TBC1D10B, TBC1D22A, TBCD, TBL3, TEF, TEFM, TELO2, TFAP4, TGFBRAP1, TGIF1, THG1L, THTPA, TIPE3, TLL1, TMBIM6, TMEM160, TMEM170B, TNFRSF19, TOB2, TOMM40, TRAPPC10, TRIT1, TRMT61A, TRPC3, TSFM, TTC21B, TUBB, TUBB3, TXNL1, UBE2G2, UBE2I, ULK1, UPP1, UQCRC1, USP4, USP48, VANGL1, VANGL2, VARS1, VDAC2, VGF, VPS8, WBP1, WDR7, WDTC1, YTHDF2, YTHDF3, YWHAZ, ZBTB12, ZMYND11, ZNF180, ZNF195, ZNF24, ZNF282, ZNF391, ZNF420, ZNF428, ZNF438, ZNF467, ZNF48, ZNF512, ZNF543, ZNF566, ZNF582, ZNF700, ZNF747, ZNF8, ZNHIT3, ZSWIM4, ZYX
